Paper: PMC9258143
Gene lists read by software from the paper's tables and supplementary files (Rummagene). Names were converted to human gene symbols, whatever the organism studied; row order is not kept.

Column: 12920_2022_1300_MOESM2_ESM.xls-Supplementary_file_1-A2_DEGs_involved_in_AF_samples
Caption: NAFLD and AF is shown in Table 1. With P value < 0.05 and |log**2**  Additional file 2. DEGs involved in AF samples
Genes (532): AADAC, ABRA, ACTA1, ACTR6, ADAMTS15, ADAMTS3, ADGRG2, AHNAK2, ALDH1A1, ALKAL2, ALOX15, ANKRD36B, ANO1, AOX1, APH1A, APIP, APOA1, APOBEC2, APPL1, AQP4, AREG, ARHGAP44, ARHGEF5, ARRDC3, ASB11, ASTN1, ATF3, ATP1B4, ATP6V1C1, ATP6V1G1, ATP8B1, ATP8B4, B3GALT2, B3GLCT, B3GNT5, BAG2, BCHE, BCR, BDKRB1, BEX2, BICDL1, BLM, BLNK, BMPR1B, BMX, BNC1, BNC2, BRINP1, BTNL9, C15orf40, C16orf54, C19orf33, C1QTNF2, C1orf105, C3, C3orf38, CA12, CA4, CALB2, CALCRL, CAPN6, CAPZA2, CARNS1, CASD1, CASP8, CASP8AP2, CBARP, CBLN1, CBLN2, CCDC102B, CCDC121, CCDC141, CCL20, CCN4, CCR2, CD200, CD300LG, CDON, CENPH, CENPQ, CEP83, CFB, CFI, CGN, CHGB, CHIC2, CLASP2, CLC, CLDN1, CLDN11, CLDN15, CLDND1, CLEC2B, CLEC4A, CLIC2, CMA1, CMTM2, CNTN4, COCH, COG6, COL15A1, COL21A1, COL6A3, COL9A1, COLQ, COQ7, COX16, COXFA4L2, CPA4, CPEB4, CPM, CRACD, CRIP2, CRISPLD1, CSDC2, CSF2RB, CST6, CTDSPL2, CTSE, CTSZ, CXADR, CXCL1, CXCL11, CXCL12, CXCR2, CYP3A5, CYSLTR1, DACH1, DCAF17, DCK, DHCR24, DHRS9, DKK1, DLD, DMKN, DNAAF2, DNAJB4, DNER, DOCK10, DPY19L2, DRAM2, DRC8, DSC3, DUSP10, DYNLRB2, DYNLT2, EBF3, EEIG2, EFNB3, EIF4E, EIF4E3, ENPEP, EPB42, EPCIP, EPHA3, EPHB6, ERICH5, ETS1, EVI2B, F2RL2, FAM107B, FAM110C, FAM133A, FAM13A, FAM13C, FAM216B, FAP, FBN2, FBXO8, FCER1A, FCGR2C, FCHO2, FCN3, FGF12, FGF7, FGFR1OP2, FGFR2, FHL2, FLI1, FLRT3, FMO2, FOXC1, FPGT, FPR3, FRAS1, FRMD3, FRZB, FSTL3, GABPA, GABRB3, GADD45G, GALNT16, GAPT, GATA5, GFPT2, GIMAP6, GJA3, GPC5, GPM6A, GPR15LG, GPR160, GPR34, GPRC5A, GPX8, GRAMD1C, GRIN2A, GSTM5, GUCY1A2, HAS1, HCN4, HEATR5B, HEY2, HLA-DQA1, HLA-DRA, HP, HPGDS, HPR, HSPA4L, HSPA9, ID1, IDH3A, IER3, IFI16, IFI44L, IFIT1, IFIT2, IFIT5, IGDCC4, IGSF6, IL18, IL1B, IL33, INPP4B, IQGAP2, IRF2, ITGA1, ITGA4, ITGB8, ITLN1, JCHAIN, KATNBL1, KCNAB1, KCTD3, KDELR2, KLF2, KLHL18, KLK10, KLK11, KLRB1, KRT18, KRT19, KRT5, KRT6A, KRTAP4-12, LARP4B, LBH, LDAF1, LDLRAD3, LIAT1, LIF, LMBR1, LMOD3, LNX1, LPAR6, LRCH1, LRIF1, LRP12, LRP2, LRRC39, LRRC40, LRRC49, LRRK2, LRRN4, LSM12, LYSMD1, LYZ, M6PR, MAB21L2, MAF, MAL2, MAP3K8, MARCKS, MCTP1, MCTP2, MED30, MEDAG, MEGF6, MFN1, MGAT4C, MIMS1, MIS18BP1, MITD1, MMP19, MNDA, MOB1B, MPEG1, MRPL19, MRPL35, MRPL44, MS4A4A, MSLN, MTHFD2L, MTURN, MUC16, MYCT1, MYL3, MYO5B, MYRF, NCEH1, NCF2, NELL2, NET1, NEURL1B, NFYB, NIPSNAP3A, NIPSNAP3B, NNMT, NNT, NPFFR2, NPY1R, NQO2, NR4A3, NRAP, NRN1, NRP1, NSG1, NSUN6, NTM, OAS2, OR51E1, OSMR, P2RY13, P2RY14, P4HA1, PABPC5, PAPSS2, PAQR5, PARD6B, PARM1, PCMTD2, PDE4DIP, PDE5A, PDE8B, PDGFA, PDIA4, PDIK1L, PDPN, PDZK1IP1, PEX5L, PHACTR3, PHGDH, PIBF1, PIEZO2, PIK3CA, PKHD1L1, PKIB, PKP2, PLA2G2A, PLEKHF2, PLLP, POPDC3, POSTN, PPBP, PPFIBP1, PPL, PPP1R12B, PPP1R1C, PPP1R2, PPP1R3A, PPP1R3C, PPP6R3, PRELID3B, PRG4, PRKAA2, PRKAG2, PRKCI, PRKD3, PROCR, PROM1, PRPF39, PRR15, PRR15L, PRR9, PTGR2, PTHLH, PTN, PTPRC, PTPRF, PTPRG, PWWP3B, RAB8B, RAPGEF4, RASD1, RB1CC1, RBBP4, RBM24, RBM3, RBP4, RCAN1, RCBTB1, REC8, RELN, RERGL, RGS13, RGS18, RHOU, RNASE4, RPL27A, RPL3L, RPN1, RPRM, RPS11, RRAD, RSAD2, RWDD3, S100A12, S100A8, S100A9, SAR1B, SBSPON, SCN7A, SDHAF3, SELENOT, SERTM1, SHROOM2, SLC14A1, SLC16A1, SLC16A9, SLC22A4, SLC26A9, SLC2A3, SLC39A8, SLC41A2, SLC4A4, SLC51A, SLC6A6, SLFN5, SLPI, SMCO1, SMTNL2, SMYD2, SNAI2, SNAPC3, SNX16, SNX6, SNX7, SOX17, SOX18, SP3, SPHKAP, SPINK2, SPX, SRRM1, SRRM2, ST3GAL5, ST6GAL2, ST8SIA4, STAM2, STC1, STK26, STK31, STT3A, SUDS3, SULT1C4, SUSD4, SWAP70, SYNE2, SYNPO2L, SYNPR, SYT13, SYT4, TAF12, TCEAL2, TCEAL8, TCIM, TEX48, TFEC, TFRC, TM4SF18, TM6SF1, TMA16, TMEM14A, TMEM176A, TMEM200A, TMEM255A, TMEM272, TMEM64, TMT1B, TNC, TNFRSF17, TNFRSF19, TNN, TNNI1, TNNT3, TOMM22, TOPORS, TPSAB1, TRA2A, TRAPPC13, TRDN, TRIM16, TRIM22, TRIQK, TRPM7, TSPAN12, TTC32, TTC33, TUFT1, TVP23B, UBE2D1, UBE2M, UPK1B, USP28, UST, UTS2, WFDC1, WIF1, WIPF3, WNT2B, WT1, WWC1, XTBD1, YWHAH, ZBTB6, ZBTB7C, ZCCHC7, ZDBF2, ZDHHC13, ZNF208, ZNF506, ZNF608, ZNF780A

Column: 12920_2022_1300_MOESM1_ESM.xls-Supplementary_file_2-A1_DEGs_involved_in_NAFLD_samples
Caption: basic information from the datasets related to NAFLD and AF is shown in Table **1**  Additional file 1. DEGs involved in NAFLD samples
Genes (607): ABCA1, ABCB6, ABCG1, ABLIM1, ACKR3, ACVR1B, ACVR2B, ADAMTS1, ADGRE2, ADGRG3, ADGRV1, ADIRF, ADM, ADRB2, ADSS1, AGMAT, AGO2, AGPAT5, AKAP12, AKIRIN1, AKR1D1, ALOX5AP, ALPK2, AMD1, ANK3, ANKRD37, ANXA1, APOF, ARFGAP3, ARHGAP21, ARL4C, ARL4D, ARL5B, ARRDC3, ARRDC4, ASXL1, ATF6, ATP1B1, ATP2B1, ATP2B2, ATR, AURKA, AUTS2, AVPR1A, AZIN1, B3GAT1, B4GALT5, B4GAT1, BACH1, BAG3, BASP1, BAZ1A, BBOX1, BCHE, BCL2A1, BCL2L11, BCL6, BHLHE40, BIRC3, BMAL2, BMP2, BTG1, C16orf54, C5AR1, C7, CAP2, CARD16, CASP4, CASP7, CBFB, CCDC71L, CCDC80, CCL20, CCR1, CCR2, CD274, CD36, CD37, CD44, CD52, CD53, CD55, CD58, CD83, CDADC1, CDC37L1, CDHR2, CDK17, CDK2AP2, CDKN1A, CEBPD, CEMIP2, CETP, CFDP1, CFP, CHD1, CHI3L1, CHIC2, CHMP4B, CISH, CLC, CLDN2, CLDN23, CLEC2B, CLEC4A, CLEC4D, CLEC4E, CLEC7A, CMPK2, CMTM2, CNDP1, COL1A1, COL1A2, COL3A1, COL6A3, COMT, COQ10B, CORO1C, COXFA4L3, CPEB2, CPVL, CR1, CRELD2, CRTC3, CRY1, CSF2RB, CSF3R, CST7, CTSS, CXCL1, CXCL10, CXCL16, CXCR2, CYLD, CYP7B1, CYTIP, DCPS, DDX21, DDX3X, DEFB1, DEGS1, DENND4A, DEPP1, DEPTOR, DGAT2, DIPK2A, DISP1, DNMBP, DNMT3L, DOCK5, DPEP2, DUSP6, DYNLL1, EAF1, EFEMP1, EIF2AK4, ELF1, ELF3, ELL2, EMB, ENO3, ENPP2, EPB41L3, ERAP2, ETF1, ETV6, EVI2A, EVI2B, EXPH5, F2RL1, FABP5, FADS2, FAM107A, FAM171A1, FAM43A, FAM50B, FAM76B, FCAMR, FCER1G, FCGR2A, FCN1, FDPS, FGGY, FGL1, FGL2, FGR, FKBP1B, FKBP5, FMO1, FMO2, FMO4, FOSL1, FOSL2, FOXO1, FPR1, FPR2, FPR3, FRAT2, FSTL1, G0S2, GABPB2, GADD45B, GALK1, GAREM1, GAS2L1, GBE1, GCA, GHR, GLIPR2, GLRX, GLT8D1, GMNN, GNA13, GOLGA8A, GOLPH3L, GPAT3, GPR160, GPR65, GPR88, GRIA3, GRTP1, GSTA3, HAMP, HAUS6, HAVCR2, HCK, HCLS1, HDIP1, HIF1A, HILPDA, HIPK1, HIVEP1, HLA-DPA1, HLA-DRA, HLF, HMGCS1, HMOX1, HPGD, HS3ST3B1, HSPA6, HSPB1, HTATIP2, HYCC2, HYOU1, ICAM1, IER3, IER5, IFFO2, IFI16, IFI27, IFI44L, IFI6, IFITM1, IFNGR1, IFNGR2, IGF1, IGFBP2, IGFBP5, IL15RA, IL17RB, IL18RAP, IL1R1, IL1R2, IL1RN, INMT, INSIG1, IP6K3, IRAK2, IRF1, IRF2BPL, IRF8, ISG20, ITGB2, ITIH3, ITPKC, ITPR1, ITPRIP, IVNS1ABP, KBTBD6, KIAA0040, KIF22, KLHL29, LAPTM5, LCP1, LCP2, LECT2, LEPR, LGALS8, LIMK2, LMBR1, LMNB1, LPGAT1, LRCH1, LRMDA, LRRC19, LRRC20, LRRC8B, LRRK2, LY96, LYN, LYSMD2, MAMDC4, MANF, MAP1LC3B, MAP2K4, MBNL2, MCEMP1, ME1, MEIS2, MEP1B, METAP2, METRNL, MFSD2A, MGAM, MIDEAS, MIDN, MIER1, MLEC, MLF1, MLIP, MLKL, MME, MMP9, MNDA, MOB3C, MPEG1, MPND, MREG, MRO, MROH2A, MSR1, MT1M, MTHFD2, MTMR4, MX1, MX2, MXD1, N4BP2L1, NABP1, NAMPT, NAPEPLD, NAT2, NBPF20, NCF2, NCOA7, NCOR1, NDUFAF6, NEK3, NEURL1B, NFATC2, NFIL3, NFKBIE, NHSL1, NID2, NINL, NIPAL2, NR4A2, NR5A2, NRBF2, NRIP1, NT5E, NUDT13, NUFIP2, NXT1, ODC1, ONECUT2, ORAI3, OSGIN2, P4HA1, PAIP2B, PALMD, PCOLCE2, PDE11A, PDE4B, PDSS1, PDZD8, PEG10, PELI1, PER3, PFKFB3, PGCKA1, PGM2, PHC2, PHLDA1, PIK3R5, PILRA, PIM1, PIR, PKP2, PLAUR, PLBD1, PLEK, PLEKHA7, PLEKHB2, PLIN1, PLK2, PLOD2, PLPP3, PLPPR1, PLSCR1, PLXNC1, PMS1, PNPLA8, PNRC1, PPARD, PPARG, PPM1K, PPP1R16A, PPP1R18, PPP3CA, PPRC1, PRAMEF10, PRG4, PRKCE, PROK2, PRUNE1, PRXL2A, PRXL2C, PTP4A1, PTPN1, PTPN2, PTPRC, PTPRE, QPCT, RAB20, RAB26, RAB31, RAB5A, RAI14, RALGDS, RAMP1, RAP1B, RAP2B, RASSF2, RASSF3, RASSF5, RBM3, RBM7, RCL1, RCOR1, RDH12, RELB, RFTN1, RGCC, RGMB, RHPN2, RIN2, RIPK2, RIPK4, RIPOR2, RND1, RNF125, RNF149, RNF20, RP2, RPS6KA5, RTP3, S100A11, S100A12, S100A8, S100A9, SALL1, SAMD4A, SAMD5, SAMSN1, SCD, SCLY, SDC4, SEC14L1, SELL, SEMA4B, SERPINB8, SERPINB9, SERPINH1, SETBP1, SETDB2, SGCB, SGCE, SGK1, SGMS2, SH2B3, SHBG, SIAH2, SIGIRR, SKAP1, SKP2, SLA, SLC1A1, SLC20A1, SLC22A4, SLC25A25, SLC2A13, SLC2A3, SLC30A1, SLC3A1, SLC41A2, SLC51A, SLC5A3, SLC6A6, SLCO1B1, SLCO4A1, SLITRK3, SLPI, SMAD3, SMAD5, SMLR1, SMURF2, SOAT1, SOCS3, SOWAHC, SPIDR, SPON1, SPRY2, SPSB1, SRD5A2, SRGN, SRPX, STAT4, STC1, STK17A, STX3, SULT1A1, SULT2A1, SYNE2, SYT12, SYT17, TAGLN2, TBC1D8, TBX3, TDO2, TEAD1, TENT4B, TENT5A, TFPI2, THAP10, THBD, THBS2, THEMIS2, TIFA, TIGAR, TIGD2, TIMD4, TIPARP, TJP2, TLE3, TLR1, TLR2, TLR4, TLR8, TM4SF1, TMCC3, TMEM154, TMEM45B, TMEM71, TMOD1, TMPRSS2, TNFAIP6, TNFAIP8, TNFRSF10B, TNFRSF10D, TNFRSF12A, TNFRSF21, TNFSF13B, TP53INP2, TPM1, TREM1, TRIM15, TRIM24, TRMT11, TRPM8, TSC22D1, TSC22D2, TSLP, TSPAN13, TSPAN3, TSPAN8, TTC22, TTC31, TTC39C, TUBA4A, TYROBP, UAP1, UBE2QL1, UCP2, UGT2A3, UNC5CL, UNC93A, UTP3, VEZF1, VIM, VNN1, VNN2, VWCE, WDR36, WDR43, WDR72, WHAMM, WNK3, YPEL2, ZBTB1, ZBTB21, ZBTB33, ZDHHC2, ZFP1, ZFP36L2, ZFP64, ZG16

Column: 12920_2022_1300_MOESM1_ESM.xls-Supplementary_file_2-Unnamed_11
Caption: basic information from the datasets related to NAFLD and AF is shown in Table **1**  Additional file 1. DEGs involved in NAFLD samples
Genes (45): ARRDC3, BCHE, C16orf54, CCL20, CCR2, CHIC2, CLC, CLEC2B, CLEC4A, CMTM2, COL6A3, CSF2RB, CXCL1, CXCR2, EVI2B, FMO2, FPR3, GPR160, HLA-DRA, IER3, IFI16, IFI44L, LMBR1, LRCH1, LRRK2, MNDA, MPEG1, NCF2, NEURL1B, P4HA1, PKP2, PRG4, PTPRC, RBM3, S100A12, S100A8, S100A9, SLC22A4, SLC2A3, SLC41A2, SLC51A, SLC6A6, SLPI, STC1, SYNE2

Column: 12920_2022_1300_MOESM8_ESM.docx-0-Gene_Names; 12920_2022_Article_1300.nxml--Gene_symbol
Caption: internal control level (GAPDH). The primers used in qRT-PCR are listed in Additional file **8**  Additional file 8: Table S2. Primer Sequences for qRT-PCR
Genes (8): CCR2, CXCR2, MNDA, NCF2, PTPRC, S100A12, S100A8, S100A9

Column: 12920_2022_Article_1300.nxml--Unnamed_0
Caption: with the diagnosis of AF (70 < AUC < 100, P < 0.05) (Table **4**)  Receiver operator characteristic curve analysis of the hub gene expression for AFAUCS100A12CXCR2MNDAS100A8NCF2CCR2S100A9PTPRC
Genes (9): CCL20, CXCL1, CXCR2, MNDA, NCF2, PTPRC, S100A12, S100A8, S100A9
